Paper: PMC8664226
Gene lists read by software from the paper's tables and supplementary files (Rummagene). Names were converted to human gene symbols, whatever the organism studied; row order is not kept.

Column: pntd.0009951.s011.xlsx-Sheet1-S2_Table_Proteins_candidates_identified_for_each_2D_dot_from_S4_Fig
Caption: (Figs 3D and S3). Two-dimensional gel analysis followed by mass spectrometry (S4 Fig and **S2 Table**)  Proteins candidates identified for each 2D dot from S4 Fig.(XLSX)  Click here for additional data file
Genes (6): DIO2, ACKR2, CENPX, MAB21L3, DIO3, UBA7
